Paper: PMC10817851
Gene lists read by software from the paper's tables and supplementary files (Rummagene). Names were converted to human gene symbols, whatever the organism studied; row order is not kept.

Column: 10875_2024_1653_MOESM1_ESM.docx-0-Gene
Genes (10): LRBA PIK3R2 ITGB8 PRKCA NECTIN1 ECM1 EGR2 MYO5B BRIP1 RNASEH2A
